Paper: PMC8930418
Gene lists read by software from the paper's tables and supplementary files (Rummagene). Names were converted to human gene symbols, whatever the organism studied; row order is not kept.

Column: NIHMS1729173-supplement-Sup_tab.xlsx-ST6_-_Reference_SNPs_installed-Unnamed_1
Caption: °C. Sequences of pegRNAs and sgRNAs used in this study can be found in **Supplementary Table 1**
Genes (10): LMNA, CDKL5, APP, CD209, MECP2, HEXA, PCSK9, CETP, SLC30A8, PRNP
